Paper: PMC13542590
Source: Rummagene, which extracts columns of genes from supplementary tables. Genes are given as human symbols even where the study used another organism, and not in the table's order.

Column: v1.xml-Table_2-Literature_data; v1.xml-Table_3-Gene; v1.xml-Table_4-Gene; mmc1.docx-1-Unnamed_1
Genes (18): ADAMTS13, BTN2A1, CXCL12, F11, F5, GP6, LPA, MIA3, MRAS, PC, PCSK9, SERPINC1, SH2B3, SLC44A2, SORT1, STXBP5, TSPAN15, VWF
